Paper: PMC6676667
Gene lists read by software from the paper's tables and supplementary files (Rummagene). Names were converted to human gene symbols, whatever the organism studied; row order is not kept.

Column: ol-18-03-2500.nxml--Gene_symbol
Caption: the highest degree of connectivity were identified as hub genes in the PPI network (**Table III**)  Top 10 hub genes based on degree of connectivityTOP2ACDK1CCNB1CDKN3NDC80CCNB2NEK2PBKKIF20AHMMR
Genes (10): CCNB1, CCNB2, CDK1, CDKN3, HMMR, KIF20A, NDC80, NEK2, PBK, TOP2A
